Paper: PMC10636836
Gene lists read by software from the paper's tables and supplementary files (Rummagene). Names were converted to human gene symbols, whatever the organism studied; row order is not kept.

Column: 13098_2023_1204_MOESM3_ESM.xlsx-Table_S1-Supplementary_table_1_components_of_the_genetic_risk_score_for_T2DM_as_proposed_by_Andersson_et_al_2013
Caption: Additional file 3: Table S1. Components of the genetic risk score for T2DM as proposed by Andersson et al., 2013. Table S2. Components of the genetic risk score for T2DM as proposed by Martono et al., 2019. Table S3. Components of the genetic risk score for T2DM as proposed by Szczerbinski et al., 2019. Table S4. Components of the genetic risk score for T2DM as proposed by Werissa et al., 2019. Table S5. Components of the genetic risk score for T2DM as proposed by Liu et al., 2021. Table S6. Components of the genetic risk score for T2DM as proposed by Pechlivanis et al., 2021. Table S7. Components of the genetic risk score for T2DM as proposed by Wang et al., 2021. Table S8. distribution of genes and SNPs within the different genetic risk scores for T2DM. Table S9. distribution of genes within the different genetic risk scores for T2DM. Table S10. comparison between included and excluded participants, by survey period, CoLaus study, Lausanne, Switzerland. Table S11. diabetes risk scores according to diabetes status defined by glucose levels, by survey period, CoLaus study, Lausanne, Switzerland. Table S12. diabetes risk scores according to diabetes status defined by HbA1c levels, by survey period, CoLaus study, Lausanne, Switzerland. Table S13. sample sizes needed to consider the difference between controlled and not-controlled groups as significant at p < 0.05
Genes (42): CDKAL1, BCAR1, NOTCH2, PROX1, KCNQ1, ADCY5, GCKR, THADA, KLF14, TCF7L2, PRC1, DGKB, CDC123, TSPAN8, KCNJ11, BCL11A, HMG20A, RBMS1, ZFAND6, ZMIZ1, TLE1, HNF1B, HNF1A, WFS1, TP53INP1, C2CD4A, KLHL42, ANKRD55, CILP2, SLC30A8, IGF2BP2, IRS1, ADAMTS9, MTNR1B, GRB14, PPARG, ARAP1, ANK1, ZBED3, JAZF1, GCK, HMGA2

Column: 13098_2023_1204_MOESM3_ESM.xlsx-Table_S3-Supplementary_table_3_components_of_the_genetic_risk_score_for_T2DM_as_proposed_by_Szczerbinski_et_al_2019
Genes (15): CDKAL1, FTO, GCKR, PROX1, IGF2BP2, PPARG, TCF7L2, HHEX, ADCY5, SLC30A8, MC4R, CDKN2B, KCNJ11, COBLL1, MTNR1B

Column: 13098_2023_1204_MOESM3_ESM.xlsx-Table_S4-Supplementary_table_4_components_of_the_genetic_risk_score_for_T2DM_as_proposed_by_Werissa_et_al_2019
Genes (13): G6PC2, MTNR1B, GIPR, C2CD4B, GLIS3, ADRA2A, HHEX, PROX1, TCF7L2, GCKR, FADS1, KCNJ11, CDKAL1

Column: 13098_2023_1204_MOESM3_ESM.xlsx-Table_S5-Supplementary_table_5_components_of_the_genetic_risk_score_for_T2DM_as_proposed_by_Liu_et_al_2021
Genes (20): ADCY5, MAEA, KCNQ1, DGKB, ARAP1, PROX1, HNF4A, KCNJ11, CDKAL1, SLC30A8, VPS13C, HNF1B, MTNR1B, SPRY2, GLIS3, IGF2BP2, PRC1, AP3S2, TCF7L2, THADA

Column: 13098_2023_1204_MOESM3_ESM.xlsx-Table_S6-Supplementary_table_6_components_of_the_genetic_risk_score_for_T2DM_as_proposed_by_Pechlivanis_et_al_2021
Genes (92): CILP2, GCKR, NRXN3, MTNR1B, GRK5, RNF6, GLP2R, HSD17B12, HLA-DRB5, CCND2, GCK, MC4R, C2CD4A, MPHOSPH9, AP3S2, TSPAN8, GIP, KLHL42, ACSL1, IL20RA, ARL15, PTPRD, VPS26A, KCNU1, TP53INP1, IGF2BP2, ABO, HMG20A, ZFAND6, IRS1, SLC22A3, BCAR1, ANK1, CMIP, HNF4A, CCDC92, MNX1, THADA, FAF1, GRB14, KCNQ1, SLC30A8, SPRY2, TMEM163, JAZF1, TMEM18, KCNJ11, KLF14, GCC1, CDC123, MAP3K11, WFS1, DGKB, PEPD, UBE2E2, RASGRP1, ZFAND3, TMEM154, ADAMTS9, PPARG, KL, GIPR, CDKAL1, BRAF, JADE2, CISD2, RBMS1, ZBED3, SMIM43, BCL11A, HNF1B, PROX1, ANKRD55, FTO, PRC1, NOTCH2, TCF7L2, ADCY5, GLIS3, TLE1, FAM234A, ZMIZ1, PLEKHA1, LPP, BCL2L11, HLA-DQA1, PSMD6, ZZEF1, TLE4, DUSP8, HMGA2, SRR

Column: 13098_2023_1204_MOESM3_ESM.xlsx-Table_S7-Supplementary_table_7_components_of_the_genetic_risk_score_for_T2DM_as_proposed_by_Wang_et_al_2021
Genes (12): GLIS3, CDKN2B, KCNQ1, PSMD6, CDKAL1, DUSP9, C2CD4B, PTPRD, GRK5, SPRY2, RASGRP1, ZFAND3

Column: 13098_2023_1204_MOESM3_ESM.xlsx-Table_S8-Supplementary_table_8_distribution_of_genes_and_SNPs_within_the_different_genetic_risk_scores_for_T2DM; 13098_2023_1204_MOESM3_ESM.xlsx-Table_S9-Supplementary_table_9_distribution_of_genes_within_the_different_genetic_risk_scores_for_T2DM
Genes (111): PROX1, MC4R, C2CD4B, MNT, HNF4A, JAZF1, FAM234A, LPP, ZNF800, ZFAND3, TMEM163, BRAF, ZMIZ1, GCK, HMGA2, RASGRP1, SUGP1, MAP3K11, CCND2, UBE2E2, KLF14, G6PC2, TP53INP1, SPRY2, MNX1, NRXN3, BCL2L11, ADCY5, HNF1A, BTBD9, CCDC92, PLEKHA1, AP3S2, FADS1, MAEA, THADA, GRB14, KCNU1, NDUFAF6, SRGN, FTO, IL20RA, FAF1, ANKRD55, GIP, SLC22A3, DUSP8, ADAMTS9, TLE1, CMIP, CDKN2B, CDC123, VPS13C, KCNQ1, VPS33B, ZZEF1, ARAP1, NOTCH2, RNF6, MTNR1B, ANK1, ABO, ADRA2A, IRS1, ANPEP, KL, KCNJ11, HLA-DQA1, CISD2, BCL11A, DUSP9, SLC30A8, SMIM43, ZBED3, PRICKLE2, GRK5, ST6GAL1, RBMS1, COBLL1, VPS26A, HMG20A, GLIS3, BCAR1, HSD17B12, GIPR, CDKAL1, TSPAN8, TCF7L2, PPARG, HHEX, KIF6, TMEM18, MPHOSPH9, ZFAND6, JADE2, TMEM154, SRR, DGKB, PRC1, TLE4, GLP2R, PEPD, WFS1, GCKR, ARL15, IGF2BP2, HNF1B, PTPRD, HLA-DRB5, PSMD6, ACSL1
